Gene lists read by software from the paper's tables and supplementary files (Rummagene). Names were converted to human gene symbols, whatever the organism studied; row order is not kept.

Genes (9): DRD5, GABBR1, GAD1, PVALB, GABRB2, GAPDH, DDC, GLYAT, GABRA4
Column: pyw062.nxml--Gene_Name
Caption: Life Science, Qiagen UK. Q-PCR primers were designed with Primer3 (www.genome.wi.mit.edu/cgi-bin/primer/primer3.cgi) and optimized in-house (**Table 1**)  Primer Sequences for Q-PCR AnalysisHousekeeping GenesHprt1Pgk1GAPDHGenes of Interest from MicroarrayDDCDRD5GABBR1GABRB2GABRA4GAD1GATPVALB

Paper: PMC5137279
